Paper: PMC2424047
Source: Rummagene, which extracts columns of genes from supplementary tables. Genes are given as human symbols even where the study used another organism, and not in the table's order.

Column: 1476-069X-7-15.nxml--Unnamed_1
Genes (9): GSTM1, MPO, SULT1A1, GSTP1, CYP1A1, NAT1, CCL5, TNF, GSTM3
